Paper: PMC2693294
Gene lists read by software from the paper's tables and supplementary files (Rummagene). Names were converted to human gene symbols, whatever the organism studied; row order is not kept.

Column: v1.xml-Table_1-GENE
Genes (37): F3, ABCB1, IL4, RAD17, BAK1, TANK, MYB, CASP6, RECQL4, IL12A, IL13, RELA, CDKN1A, UPF2, FGFR1, TNF, CDKN2B, MLH1, IL10, ABCG2, CCND1, MYC, CTNNB1, PIK3CA, NRAS, BCAR3, IL1A, MET, CTTN, VEGFA, ERBB4, PTP4A3, NFKB1, FGF3, CDKN2A, IER3, CREM

Column: v1.xml-Table_1-GENE_1
Genes (29): LMO2, TP53, HRAS, SIM2, TLNRD1, TIMP2, PTPN1, HIPK3, EHF, HSPA13, CCND2, BAX, CRK, KLK3, PMAIP1, CDH1, BRCA2, IRAG2, ABCC4, ATM, CDH2, BCL7A, CD27, BCL2, DNMT1, CDKN2D, DCC, MIF, AXIN2

Column: v1.xml-Table_2-Variable
Genes (10): DCC, DNMT1, PMAIP1, CDKN2D, UTY, NFKB1, ABCC4, CDKN2B, ERBB2, PTPN1
